Paper: PMC3287898
Source: Rummagene, which extracts columns of genes from supplementary tables. Genes are given as human symbols even where the study used another organism, and not in the table's order.

Column: 1753-6561-5-S9-S6.nxml--PharmGKB
Caption: GO processes. A comparison of the results in Table 3 with those in Table **4**  Ten most frequent genes in significant PharmGKB pathways and GO processes using the unweighted approachFLT1VEGFAKDRKITARNTPTK2BPDGFBSHHEGFRROR2
Genes (10): VEGFA KDR HSP90AA1 SHC1 SRC PRKCA PTK2 ARNT FLT1 HIF1A

Column: 1753-6561-5-S9-S6.nxml--GO
Genes (10): PTK2B KDR EGFR ROR2 VEGFA ARNT KIT FLT1 SHH PDGFB
